Gene lists read by software from the paper's tables and supplementary files (Rummagene). Names were converted to human gene symbols, whatever the organism studied; row order is not kept.

Genes (493): DNAAF3, CYP11B1, COL7A1, MTHFD1L, MAG, ADGRL1, HSPA1A, ATM, DMRT1, SPIDR, MRPS18B, AGTRAP, SCNN1D, ARAP1, ATP8B2, RPA2, LTC4S, AURKB, IFI6, CLEC9A, ICAM3, INSR, EXTL3, NGEF, AVPR1A, CYP24A1, ZSCAN23, SLIT2, TXNDC8, GATAD2B, ZRANB1, P2RY1, SUPT5H, FADD, AP3D1, IGBP1, ADCY6, KCNC1, SHPRH, SEC62, SEMA6C, TAT, GABRD, CAV2, RUNDC1, OR6A2, TXLNA, COX7B, DPM1, EIF4EBP1, ACADSB, SRPK2, IL12A, APOA1, CCL21, CRYBB1, NQO1, IKBKE, PTPN6, ZNHIT1, LRRC15, MAPK3, ABCA7, RHOA, COX8C, STAT3, TICAM2, VPS35, ECT2, CLN5, EPYC, TIMM17B, SECISBP2, PTPRF, VTI1B, ZC3H12A, ATP2A3, PDGFB, CEP126, CDC42, NR2C2, UBE2D1, SP3, APOC2, MAPK9, ZNF235, BCL6, MAP2K3, FGFR4, DHRS2, LAMTOR4, SLC1A4, KLHL2, OR4F15, DMGDH, SLC18A3, MAP4K2, IHH, TH, ISL1, CLIP3, CNTF, RYR3, OR52E4, BPNT2, KCNJ10, ROBO1, OR14L1, AKAP3, DRAM2, HPCA, H2BW1, MET, RPL7, SERPINB5, PDZK1, TGFA, JCHAIN, PSMD7, ACSL4, KCNE2, MYH11, RPL3L, JADE2, PLCG2, PDXP, CHRNA7, NECAB3, GCNT2, APP, RPS6KA5, TRRAP, MLH3, CCL1, IL1B, TMEM132D, CPO, MAPT, SIK1, UGT1A7, BABAM1, MCOLN1, SGK3, KLB, FGF6, PELI2, NUP37, PIK3CG, PI15, ZG16, PTPN22, CACNB4, POLK, COL12A1, DZIP3, RHCE, WDR11, KCNQ4, NTNG1, NEURL1, EGF, SLC11A1, TFDP1, PKN3, GTF2H5, SLC6A9, ECM2, DDX5, ETHE1, BBS12, CEACAM16, NANOS2, MRC1, BASP1, PTH, PLAAT5, CXCR3, FXN, CLCNKA, SLC9A6, PRPF31, RACK1, NOD2, MC3R, KIF3B, GCG, ITGA2, BCAP31, TDP1, POFUT3, NDE1, MSL3, DHDH, WNT11, ERBB3, CNGA4, CABIN1, EEA1, SLC2A8, GLP2R, RNASEL, HOMER1, NDP, AIM2, SCN2A, SERPINB6, RXRA, AP1S1, SCNN1A, ZFP36L1, GPR174, WNT16, GNL2, OBSCN, CARTPT, UCHL1, BIRC3, NR4A2, NCOR2, EIF2B1, IGF2R, NUBP2, CHERP, KEAP1, FSTL3, NDEL1, UBA52, ZIC1, KMT2A, VLDLR, HES5, SLC25A38, KCNA10, CYFIP2, TBXA2R, MAP2K5, HGSNAT, NT5E, RBM22, STARD13, KCNH3, RANBP2, FANCL, CD28, NCAPG2, RAB28, LIMK1, PLA2G7, NECAP2, ELMOD2, PLK3, MRPS24, EIF3G, PDK2, CDK5RAP3, ITGB1BP1, SYTL4, SNAI2, CD74, TTBK2, HTR3A, ANLN, BMP2, UCP2, ABCD3, POLG, ALKBH2, PPP1R10, KRTAP10-10, XBP1, TVP23A, KCND2, SMAD7, CAB39, MAP3K12, SVEP1, SCP2, NUB1, MATN1, KIR2DS5, INS, SDC3, PER2, SH3GLB1, STK25, LMO1, VRK2, TNPO3, PAX2, ZNF667, LBP, ARHGEF2, WLS, RAI1, OFD1, SLC9A2, DUX4, TLR1, CXCR6, LEP, NIFK, PARP1, COX7A2L, IKBKB, DDX39B, FLRT1, THRB, LRP5, SOD1, PIN1, DDIT3, SUSD4, HMGCS1, GTF2I, DVL1, PCBP2, SPNS2, FZD8, ACOT13, OR5J2, ACVR2A, MAPK8IP2, IFNA21, REXO1, PTEN, PAK1, EPB41L5, CAMK2G, PSMC5, APC, PSMD4, PAWR, JAK2, NEIL1, ZFP36, ERRFI1, ANXA1, STC1, IGFBP1, SKIL, CFTR, SRSF1, INPP5B, TEK, BMP7, MAX, DRC8, PELI1, PON1, CHEK2, SYP, THBS1, CERT1, LPAR2, GRIN2C, PANK2, OLFM3, ITGAV, CHRNA3, RERGL, PTPRZ1, KCTD13, GALNT4, OAZ1, SDC4, SLC12A4, MTHFR, EIF5A, PPP3CA, OPTN, SP100, NCAM1, CRH, TCIRG1, SOX2, BAP1, MAFB, CDKAL1, TNFRSF9, NRARP, MAPK11, IL3, RAP1B, SLC20A1, ANGPT1, CLINT1, RB1CC1, FAS, NOX5, KIF9, TENM1, ADCY4, KLK13, KIF4B, RNF6, CSK, GRIA4, GATA4, GPER1, TBR1, ANAPC5, PNP, TARBP1, CCAR2, HDAC7, SORD, SGPP1, CEBPA, EIF2AK2, PLCZ1, CCL5, KRT1, NTRK1, EARS2, SNAP29, WRNIP1, RECK, FGD2, GK, TSPAN1, CXCL13, TNF, WNT3A, NRG1, PFKM, JAK1, TNFAIP3, REPIN1, FBXL3, NCKAP1, HAS2, FOSL1, MAP4, RDH8, XRCC2, HLA-DQB2, GRB10, NKX3-1, IFI27, SLC25A17, FKBP1B, MYOZ2, RBM14, CASP5, BDKRB2, NXF3, HTR2B, KIF5A, TPX2, PSMD13, LPIN1, CLC, ACHE, BCO1, RNASE3, SLC35G1, FOXC2, ATG4A, ELF5, ACTN1, LGALS3, AGXT, BMPR2, ASCL1, MRPL34, PPP1R12A, PRKCZ, VWA1, GRK5, KCNAB2, CAV3, GCLM, MED28, SCN4B, SLITRK4, TSR3, DDX18, HMGB1, DNM1L, TCEA1, MMP12, BARD1, SHH, ANXA2, CEP120, RPS19BP1, RBM39, KIT, APOD, C3AR1, COQ5, HSPA9, EPHA4
Column: pone.0200003.s006.txt--Unnamed_333

Genes (492): KITLG, HSP90AA1, SHC4, GAS6, LYN, CPEB2, IL1B, PLAAT5, CTHRC1, NAA50, TRIB3, DVL1, SLC35A2, PTGDR, PKD1, ARSB, PAIP2, DDB2, VAMP4, SYN2, TNFSF12, BMP15, OBSL1, HLA-G, IKBKG, PPP2R1A, ATP2A2, RNF43, GLTP, RHOC, CALCA, SCP2, ATP1B4, PAK3, GATA5, CCR3, AQP1, BST1, USP9X, CSPG5, RELN, EDEM2, OR8D4, HIPK2, MAFB, BYSL, PLA2G3, SEMA4D, OR8S1, MDC1, PLA2G2D, MOCS3, ELANE, VPS26A, ACE, GPRC5B, RPS8, TUT4, KCNK3, OR8U9, NYAP2, DSG2, MSR1, SLC35A1, XRCC3, GALR3, GSK3B, ATXN3, PHF14, PTK2, JPH1, RFWD3, EREG, FGFR4, CALR, DDX20, SHMT2, SERAC1, SERTAD1, PGAM1, ESR1, TGFBR1, EYA3, SPOCD1, HLA-DQA1, FAM20A, TBKBP1, CD40LG, ARRB1, NTF3, DHFR, SIRT6, SYT16, GEMIN7, ACVRL1, ATP12A, ATIC, RSAD2, NEFL, ECI2, CDC42, TSPO, PRAMEF5, SRF, EIF3CL, ANGPT1, OBP2A, PARP10, PRPS2, RDH5, CACNG4, HNF4G, MEN1, KAT8, CCR7, MED17, PPIP5K2, LPL, TBC1D20, TIMP2, PIM3, CYBA, ENPEP, PRKAG1, MRPL34, NDUFB3, HEXB, CEP192, CAMK4, IBTK, SPRY1, ATP1B3, EDN1, SYVN1, VIP, PMAIP1, CDKN2C, FKBP4, OR6V1, DNM1, LRP8, ADCY9, P2RY14, CORO6, LPA, UBE2D2, GNRH1, HOOK2, KCTD18, TRIM9, EIF1AD, CRTAM, ILK, OR4N4, ATP1A3, PMM2, PKD2, KRT2, CYB5R2, FOXH1, SNX33, ALG13, AIM2, CDT1, MAPK15, PIP, E2F4, FDXACB1, CATSPER4, SLC25A10, ARHGEF2, KLHL4, PRKAR2B, GLI2, CPS1, MAP3K7, SBDS, CNTNAP2, ENTPD4, CYP4F3, KIF11, TUBA8, ZNF385A, KLHL12, ANO5, MAVS, MCUB, ATP5F1A, MYADM, ROR2, SEPHS1, AHRR, LIPC, LLGL1, SIRT4, FARP1, RGS19, AP2M1, VTI1A, TBC1D2B, PPM1B, NT5C1A, HLA-DRB1, GSC, IFT22, CCNA1, EDN3, SLC60A2, ABRA, PNPT1, MUSK, LRP4, MTOR, STOML2, COQ8B, MAP3K5, PEX2, RPS6KA1, NPFF, SCRIB, RRP7A, RNF38, JAM2, SLC26A9, ACTN2, VAV1, HLA-E, SLC9A1, BAK1, RALGAPA1, FIGNL1, TRPM4, MDH1, CASQ2, CD28, PCDHB10, TNPO2, SCNM1, RPS6, TRIAP1, GIPC1, LPAR1, VIL1, SYK, PRG3, AQP6, GIMAP5, GNG5, ATP6V1H, IKBKB, ABAT, RABEP1, NEDD4L, CCT6A, SUOX, RAB43, SBF1, TUBG1, PLXNB3, VPS33B, CD19, ACAT2, CUEDC2, PNOC, CAV2, HYAL2, APOA2, CLIC5, NPM2, UBE2V1, XBP1, CHST11, SORL1, DEDD, VCP, RCC2, RSPO2, GJB6, TAGLN3, INTS14, GNA11, CBL, PAF1, CHEK2, CDC45, MEOX2, CTNNB1, AVIL, MRPL23, COL8A1, ITGB1BP1, SRRT, CYB5R5, AURKC, NR5A1, CCT8, NPC2, SUPT4H1, IL1A, LCAT, RABL3, HPR, CYP4X1, SEC24A, SNAPIN, GCKR, VPS37B, MYRIP, GSTP1, L1CAM, RYK, LGALS1, CHD3, PLCB1, CCN2, NMUR2, STAT1, KCTD2, GSG1, TPPP, KRT1, ST8SIA4, RPL4, HVCN1, ESR2, RSPH1, SCN4A, MRPL20, STX5, SLC11A2, SNCA, ADCYAP1R1, DUT, PHKA1, SLC20A2, CARTPT, NOG, TBX21, PTPRF, H2AB1, ITPR1, SOCS7, RIPK1, GPR4, GJA1, PDCL3, CSNK1E, MYH10, POLD3, STK32B, GRHL3, RPS4X, UBE2V2, POLN, GNAI2, MAPK8IP3, PNPLA8, CSF1R, SRM, CYP2S1, NR0B1, ITGB1, HPX, CD74, MMP12, UBE2G2, NYX, APBA3, OR2AJ1, TUBA1B, IL21, PPM1E, RBM4, HOXD13, TRIM49B, GDF9, MBTPS2, FGF8, SLC40A1, VPS11, ADAM17, POFUT3, OR10H1, NR2F2, KDM1A, RANBP3, EEFSEC, KCNQ3, GSTM3, MYOM1, FOXP1, DNM2, CALR3, KIF5C, BNIP1, NPM1, OXCT1, LAG3, NUMB, SGPL1, TMOD4, OR1I1, ARL4D, GNAI3, KDM3A, LRRC49, SASH3, MTREX, CLDN20, RGPD2, SPTAN1, NLGN4Y, MSMO1, VEGFA, TNFSF4, MCIDAS, DHRS2, KMT2E, GREM1, ATP1A2, RACK1, AP3M1, SRD5A1, CTPS1, CNTN2, STX6, C3, F8, TULP1, SKIC2, CFTR, NSUN2, VAMP7, P2RX4, ARAF, SUPT6H, AMN, SNW1, SMYD3, BAZ1B, HNRNPA2B1, ATP6V1A, RAG2, HRH1, AP1B1, NTHL1, CLASP2, TBCC, PCYT1B, DYNLRB1, ROCK2, CDK5RAP1, ASIC1, MYO5A, MT3, TMEM59, HK1, RPS6KL1, TMPRSS13, SLC22A4, RPLP0, UBC, GPR119, RNF41, GRB2, KCNC2, HCK, CCKAR, AMER1, DLC1, IL5RA, KLHL22, UCN2, DGUOK, VAMP2, COX7B2, PIRT, GCLC, ATP5F1D, EDF1, PPP4C, CHRNB2, BLOC1S1, TMIGD2, HAND2, WNT7A, BRD4, DVL3, NPY1R, PFN2, TMED10, ZNF561
Column: pone.0200003.s006.txt--Unnamed_334

Genes (488): TRIM63, RAB38, JUP, YEATS4, SMG5, ASAP1, DDC, CYB5R1, EPM2AIP1, CHD2, PDSS2, PTPN11, ATXN1, TMX2, ZNF101, SNAP29, CFTR, SEH1L, TNC, TCF4, CLEC2B, OR6C1, MOGAT3, GSDME, APEH, HSD11B2, TXN, AKT1, ABI1, USF2, OR2AG1, SFRP1, PSMA7, PIGO, AQP1, NECTIN2, ULBP1, PACSIN3, SNRPC, DHDDS, C1RL, HAUS5, TBL1XR1, RASL10B, SLC8A1, GFPT1, SNCA, TTL, OR52K2, PIDD1, PTCD2, SLC39A13, CALB1, GRK6, LMO3, CACNB1, OR2J3, P2RY11, AARS1, CTBS, SDHB, PRSS23, TIMM9, PRKX, SLITRK3, TLR9, SORD, ELANE, MEN1, PSMD3, SIDT2, UHRF1, SLC26A4, ZBP1, H3C11, MSX1, NRBP2, PRLHR, KCNB1, TTLL7, KLC1, PTCH1, SORBS3, CCN4, RAB7A, TBR1, PIWIL1, SAP18, XCR1, FAHD1, PPP3CC, PIK3R5, UIMC1, SCN4B, LIMK1, TMEM102, ZNF431, SSTR2, BCL2, KL, RC3H2, CDK6, GHRHR, WDR75, PTPN6, ANGPT1, HLA-DRB1, C3AR1, TPM1, VTN, PURA, CRELD1, SIRT1, CTSB, FLRT2, CHI3L1, PDGFB, CD81, ITPKA, LRRN4, TRIM37, TNFSF15, VAMP3, THOC7, MT3, SHC4, CCNH, UTS2R, HHEX, CAPN2, GP5, CD36, EXOSC5, KEAP1, ZNF219, PHACTR4, KCND3, SLC39A7, ANXA8, WDFY3, CCR7, GPI, FZD3, SMYD3, ADAR, EIF5A, OR52B2, DCUN1D5, ST6GALNAC1, SNAP25, GFM2, CCS, FGFR1, SDR9C7, SEMA7A, NGEF, GJB6, MRPS11, ERAP2, MRM3, CDON, GDF5, DENND4B, THUMPD1, MYH2, LRRTM3, SURF1, GCK, ACADSB, NDC1, GATM, TRPC4, HNRNPM, NDUFB9, BPY2C, CCNA2, CTSG, IL5, UNC13A, DRD3, NLRP12, COASY, MAP4K2, SLCO2A1, PLK2, ALDH3A1, PENK, TUBA3C, ITK, AP1S2, PTGER3, TFDP1, BAIAP2, NCSTN, CLIC5, PIBF1, TMSB4X, FFAR2, ANKHD1, NMRK2, KDM4D, TCF7L2, REG3G, CDY1B, KLK5, OLA1, INSM1, SYTL2, PTH, PKMYT1, C2CD3, TNFSF14, PCDHGB5, CALM1, BCL2L11, POLA1, NTSR1, APPBP2, SYTL4, KRTAP6-2, ZNF281, KCNH4, CCNB1, CLTB, RFTN1, NCKAP1, PIAS2, EMP2, SHANK1, PSMD10, GRIK5, DNAAF1, TNFSF13B, NDUFS5, GPT2, FGFR4, TNPO3, POLE2, NYAP1, CSTF1, MAP3K11, SLC12A6, SEC24A, BCL2L1, FIS1, ARSA, USP17L8, NECAB3, KIF5A, SLC39A10, NHERF2, FRMD7, FGF17, RREB1, GPLD1, UBE2N, SERPINE2, PAX2, DKC1, LAMP1, CD80, GALNT5, MAPK15, FBXL3, IQGAP2, SEC24B, JARID2, STMN3, CEP126, SLC19A1, THBS1, DROSHA, TGFB1I1, CA7, USP7, OGDH, MRPL48, MYOC, SHANK3, SYT14, MSH2, SOD1, DICER1, SMAD3, MID1, SMC4, LTB4R, ADAMTS4, MON1B, GMPR2, DUSP5, SMURF1, DRD4, NRBF2, LRFN1, CAB39, LIN7B, BRD4, PPP1R10, PRKCH, RNF34, AVP, H2AC8, DRD2, BTN1A1, JAG2, ACTL6A, ELP5, CTDSPL, CUL3, ZFP69, PIGM, ZNF385D, APOH, DGKE, FAT4, CDK12, HSPH1, CCL11, HEBP2, PARP11, CYBRD1, TCFL5, IGF1, RAP2B, GATA6, UBE2A, REST, BOK, NCOR1, IKBKB, OXT, SLC9A1, PTPN2, GABRR3, RPL8, SLC8A2, EIF2S1, EMB, NT5C1B, ERN2, MEF2C, SNRPD3, ADD2, ZNF382, IL23A, KIRREL3, UBE3A, FURIN, SBNO2, NCAM2, NLE1, ARFGAP3, TDG, NFKB1, PLS3, TG, RPL9, KAT2A, HLA-G, SLC38A6, PAX6, TNP2, COPZ1, SC5D, ENDOG, SASH1, CD40, RAC1, GJB2, PLCG1, RAB5A, ATP2A2, ATXN2L, PSME3, BMP4, SUGT1, AURKA, ALOX15, POU3F3, ACSF2, CLCF1, NTRK3, GRIK2, KRTAP10-5, TNNT2, ITGB1BP1, CCL3, SLC11A1, ALPK1, ACTN2, NR2F2, SGK1, PLEKHF2, CXCR3, NLGN1, RNPEP, CCDC88A, DPYSL5, ECE2, SYNGAP1, SOX14, TEK, CCKBR, B3GNT7, CPZ, AIM2, RDX, ARHGAP44, IL33R, EXO1, CACNG6, CAPZA1, CDHR2, RFK, GNG13, CALCOCO1, TOMM5, XRCC5, RELN, FOXJ2, CUL4A, MPG, SEC31B, CCDC85B, CTSS, ACBD3, OVGP1, CSF2RB, OR52A5, CRYAB, TXNDC12, OCRL, CLN5, PLA1A, PCP4, WNT11, ADRA2C, TMEM150B, ATP5F1E, RARA, SP100, CEP57, ATG4B, FGF13, KCNE3, TGFB2, SCRIB, SLC39A3, INPP5B, ADRA2A, SRD5A1, GJA5, S100A13, BAIAP2L1, CNNM4, HLA-E, SERPINB3, NOTCH1, CEP164, RNASEL, ANXA1, SLC12A1, COX7A2, HK3, STIL, AKIRIN2, RPS26, ARPC3, NEGR1, SLC17A7, IL1A, SLC44A3, CATSPER1, HMGB1, AHCY, FLRT1, ARNT, ZCCHC12, EDA, MAP2K7, KCNJ5, PLAUR, UCP1, MAFB, NAPA, SCGB3A2, ARF6
Column: pone.0200003.s006.txt--Unnamed_335

Genes (490): NDUFB6, PHLDA1, ANK3, SOX10, LRRC8A, TPSD1, ARHGAP4, PHF7, MYLK, ADD1, SRPX2, NDRG1, SYNC, ATP4B, MAP3K11, MAP3K12, IL17A, RPS17, ZP3, SERPINA9, CD300LB, PDGFRB, FCER1G, PRKCI, NPW, TTC7B, UBR1, VIRMA, DDR2, BAD, ITGB1, SYT2, IL6, GRAMD2B, MYH14, RPL18A, ANXA4, RPS8, CCL22, SLC10A6, RAPGEF2, VAPA, COX7C, SYN1, RBM15, BIRC7, SPN, CDK1, PROK1, EXOC1, OR12D2, HAUS2, SUGT1, CEBPA, HP, SLC25A17, ACTR10, RBM15B, ATP6V0D2, HSD17B4, EDN1, FGF7, DSG4, YME1L1, CD55, SH2B2, FNIP1, MSX2, NMUR2, MED1, H3-4, RPS27, PSEN1, COL1A1, FTH1, FGFR1, KCNF1, CSRP3, CSNK2A1, RLN2, PARK7, ANXA5, NME8, RAG1, GNPTAB, TPPP, BRAF, BAG5, MELTF, SLC12A4, HPX, HOXD3, MAST2, MATN1, HOXA1, THBD, WLS, ASIC2, MBD2, BIN1, IMPA1, MAPK15, HNRNPR, TNKS, LGALS12, CBFB, BECN1, CLDN4, PADI6, AHCYL1, CDK6, CCN1, GLIS3, SELENON, ENPP2, TGFB3, ZNF207, DROSHA, MPG, SIRT1, RNF135, TUBB8, LGALS3BP, GADD45A, PPP5C, GTF2E1, PTCH1, WFIKKN2, H4C12, CD40LG, HUS1, VWF, PIN1, GSTP1, CALCRL, ROBO1, WWC1, ADAMTS7, FANCL, DSCAML1, ALOX12, TNC, AGAP2, MYO5A, ARFIP2, VEGFC, PPT1, AGO2, APLNR, SLMAP, ATP6V1F, GRB7, KYAT1, KCNQ1, ANGPT1, KLHL12, CREB1, CTTN, CDKL5, SFI1, HEPACAM2, DSG1, GLA, DDX24, PTPN11, BATF3, KIR3DL1, TRIP11, RNF13, MRPL43, DNAJC1, CCL8, UBXN4, MAP2K6, BAX, OR4E2, PPP1R12A, HLA-DMB, ATG2B, ZIC3, SEC61A1, PCSK6, INSIG1, BAG4, HDAC6, ISG20, HBS1L, SLC45A3, VTI1A, F2R, OR4M1, TRERF1, ABL2, GC, ATG14, ATP6V0B, NEURL1, FKBP1B, PLEKHH2, SLC2A8, PHOX2B, AURKAIP1, YTHDC1, ADRB3, RAB13, ERBB4, ATP6V0A2, ITGAX, RASIP1, PAFAH1B1, CIDEB, GAST, HCN1, IFNA4, NCS1, IL13RA1, B3GALT1, KLF4, PYDC1, RNF130, KCNB2, SLCO4A1, ELP2, SRC, DLD, TCAP, ENO1, ZBTB16, POLDIP3, HECTD1, H3C6, ROCK1, SLC22A7, STAB2, SVIP, TBC1D10A, SNTB2, STK24, HTR2B, PINX1, PF4, FGF18, ABCD4, RAD50, GABRA5, COX8A, ATP5MJ, NLRP3, BMP7, DUSP18, WASHC3, PLK5, GGT1, NCOA6, CTC1, TBX15, SNAI2, UBE2L3, FZD7, ADGRB3, EREG, SH3BGRL, CLCN1, SON, DLG4, CCNB1, SDCBP, PTK2B, DLL4, STIL, SCP2, PMCH, ULK2, CYP24A1, CCNA2, NR1H4, TWF1, ABHD12, TP53, P2RX4, HMX1, RAB27B, HAX1, PSMA2, KAT8, ECM2, GAK, AKAP6, BCCIP, EIF4H, SLITRK2, FBXW11, BIRC6, RXRG, ADNP, CTSB, SRR, KAT2A, KALRN, BRCC3, MED24, SPOCK2, CEL, MAFB, CD276, OR4C13, RAB21, GCC2, BMP4, ACE2, GORASP1, SHH, OR5B3, CNTN2, ZC3H8, NUP58, TRH, CYP27A1, POLE4, FRS2, KIT, NTMT1, UBQLN1, BGLAP, HSPA8, FASLG, PDGFB, TSPAN32, CCNB1IP1, RTTN, GPX1, PAX2, CTSH, ATP2B2, ARRB1, ZC3H12A, PTPRC, PLB1, TBC1D5, STAT3, GMIP, GJD4, GRIA4, CHERP, IBTK, CCL3, LHPP, CRP, SH3GLB1, SLC39A6, SLC4A4, SIN3B, SUPT4H1, PKLR, ABR, ZNF174, TTC7A, CDH2, SLC44A3, ANGPTL4, DRD4, PSMB7, RHOA, CD2BP2, APOD, MICA, DCDC2, MTOR, SLC4A1, CYP2B6, POLR1H, PCOLCE2, OR2C3, CALHM2, EFNA2, ARL5A, GPS1, CETP, ARFGEF2, NPTX2, GALNT15, KIF18A, PDXP, ERCC8, BCL10, DUSP1, ARHGAP5, PABPC5, C19orf12, HAMP, KCNJ11, PABPN1, TAS2R16, ITPR1, DSCAM, CARD11, HMGB2, COX6C, INHBA, PAX7, ZNF264, PSAPL1, CAPRIN2, DRAXIN, VAMP3, CHRFAM7A, PML, KL, UCHL5, CLTC, CYP1A1, TSSK6, SNCA, SLC34A1, ASF1A, FYN, RYR2, SMG1, CLDN7, ZNF682, MBTD1, YAP1, CHEK2, WNK1, TRIM67, RNF139, PSMA7, LILRB1, WNK3, PSMD8, PGC, BLOC1S1, THBS4, BMERB1, EIF4EBP3, ERRFI1, RGCC, TLR2, SLCO1A2, GMFG, CEP20, EPC1, DAGLB, LEF1, RARB, ADCY5, PTK2, S100G, POLR3H, IBA57, EIF2B2, TNFRSF1B, RAC1, APOL1, LGALS3, RPS3, HEXB, GRXCR1, DEPDC5, OCA2, ARG1, CCL2, CD244, ATF4, CRYBB2, INSIG2, RPL10A, CRTC2, POLE2, ECH1, HTT, IFNE, PRKDC, SIN3A, PACSIN2, EIF2AK2, MFAP4, CDH13, TPR, SEC31A, VAV1, DIABLO, GGA3, HAP1, TPRG1L, NOG, ZNF506, PPP1R1B, PPDPF, IL1B
Column: pone.0200003.s006.txt--Unnamed_336

Genes (484): CDKN1A, NUP98, SH2B3, ANKRD1, MRE11, BCKDHB, KRAS, DMRT2, TOMM20, SLC6A12, ADCYAP1, VLDLR, SLC9A9, PFKP, RNASEH2B, XCL1, PNKP, CSNK1G2, BAG5, SLC13A3, UTP3, LMO2, SYN1, KCNJ10, SEC23B, ANAPC10, NOX1, PLK3, PSMC3, CIDEB, PLCB1, PPIP5K2, CHMP2B, PLPPR3, TMSB15A, NOD1, CSK, PSTPIP1, PARVB, TENM4, BARHL2, FMNL1, DUS2, EGLN1, JAK2, PPP2R3A, PPP1CA, CD59, CCL2, SCN2A, SLC22A1, BARD1, S1PR1, JSRP1, ATP2A2, FAAP24, APOB, C2CD4B, SOX15, NR2C2, TRHR, ACOX3, TIMM17B, ITGAL, TRPM2, ADCY5, ANAPC2, P2RY12, PCSK5, UBA3, MAVS, TSPAN15, HNF4A, KLRB1, GIMAP7, TRIM32, NFAT5, HIPK1, FARSA, FLRT2, GAPDHS, IGLL1, BST2, COX7B2, CCN4, IFNA16, BMP7, CHST7, AIRE, PTGS2, UBA52, PCDHA4, FETUB, ORAI1, STX12, PRKAB1, GJA8, POLR3C, ZNF280D, ADORA2B, RAN, MADCAM1, OSM, APOC3, CTNNB1, SCN3A, IL1B, PIK3C3, INPP1, ICAM1, MYC, HDAC5, HNMT, BLOC1S1, KRT75, IL4I1, RTTN, CARTPT, HMGB2, AFAP1L2, OR5L2, KCNJ3, TXK, SIGMAR1, SMC1B, KIF4B, PDGFC, ARFGAP1, INPP5F, HJV, MAP2K2, IRX3, MBNL2, TGFBR1, GPR17, IL1R1, ATG16L2, SLC48A1, SRGAP2C, WNT7B, MSH2, GATC, PARK7, USP6, ANXA5, DNLZ, SLC27A1, NTN1, MRPL52, RAPGEF1, TRPM8, KLF1, SP100, FLRT3, CA2, OXTR, FAM169A, TIMP2, CPEB4, ITCH, SLC1A3, SLC2A3, PSMA3, MET, MYCN, MICB, OGT, RBFOX2, COL1A1, TNFRSF10A, RNF25, IRF6, PYDC1, CORO1C, RPL23, ANTXR1, SFRP2, MX1, TFPT, SPPL2B, IL1RAP, BAG3, TLCD3B, CYP27B1, NOP56, DHRS3, OR4C12, KISS1R, PRKAG1, TADA1, CCDC141, KATNAL1, RAD51, OR2J2, PLCE1, MYO3B, IL18, LZTFL1, HNF1B, SLC17A8, RET, DEPTOR, P2RY2, TLE5, ONECUT2, TMEM65, PLCG2, BCL2L1, NKD1, GFRA2, RTCB, ATXN2L, RPS19, MYO1A, ZNF143, TNKS, CYP4A11, TNFAIP1, AVP, MICALL2, GPR37, GPRC5A, DNAJC19, HMOX1, SFTPA1, RPS2, CPA3, DNAJC15, DAGLA, SMAD1, CTSZ, EVI5L, DUSP21, CSNK1A1, IRF7, ZNRD2, ID3, CASP3, TM7SF2, RASGRP1, CHD1L, USP9X, ADAMTS1, ARL6IP1, KCNQ4, PROS1, PAM, KCNJ14, MAN2A1, OR2A1, CCM2, RGCC, CCDC126, H3-5, CLTA, SPDEF, SOST, VAMP7, FCER1A, PCTP, IFIT1, SURF1, XRCC2, AXIN2, EPAS1, CHUK, CLSTN1, WWC1, CACNG4, COL3A1, CAST, LBP, SMPDL3A, HLA-DQB2, ADRA2C, FDX2, ATP2C1, NIT2, STK11, SHOX2, PARS2, HPRT1, BLZF1, HSD17B2, LRRN1, TEX10, SEMA6D, DCLK1, RING1, PPP2R2D, RPL13, CCL20, MCM6, MBNL1, ITGB5, CDK5RAP3, QPRT, GSN, SLA2, RAC2, OR1K1, GALK1, RIMS4, COMT, KCNJ12, OR5B2, H3C2, RASGRP4, VCAM1, NUP210, NFATC4, AP2A2, GNG3, SMC1A, CAMK2G, ARHGAP26, SMPD1, RAB27B, B4GALNT2, NFKBIB, SDC1, REST, PKD1, SPG11, PEX3, FXR1, NDEL1, KCNE2, HLA-F, KAT2A, NDUFS6, NGFR, SRC, BTN3A1, SNX33, TAF1A, ZFP91, SFRP4, CD28, YY1, ROR2, NR1D1, ARHGAP44, ERP29, PIF1, CSPG4, EMP1, NDUFB6, EHD1, SDC3, SYNJ1, CADM4, E2F3, SLC20A1, THRAP3, SLC30A10, WNT7A, ABCD4, BAIAP2, SLC22A6, NETO1, SHROOM3, PTER, ITGA7, TBX6, RNF6, ZNF703, NPPB, NIBAN2, PVR, LRRC8C, EIF2AK4, ZNF90, ITGB2, MAGEL2, SOCS2, FOXRED1, RAB3GAP1, PTPN11, PIN1, PKLR, CROT, GPX1, MED23, OTX2, BRCA1, CAT, UBQLN2, FFAR2, EDEM1, GMIP, BCL2, DNM1L, RAB23, NLRP6, AXIN1, NR6A1, BPY2, ZBTB42, CHAF1B, TBX15, ALAD, SPAST, MRPS21, SETD1B, RPLP2, CDKN2D, NTSR1, CHI3L1, S100A12, WNT11, CACNA1F, SLC40A1, DHX29, BEST3, GLI2, CLCA1, TEK, FZD2, SERPINB9, B4GALT1, ZYX, VAV2, FBXW5, DNAJC3, FERMT2, UBC, SLC35D1, RPS16, SLIT3, GABRD, SLC39A14, CDK13, MT3, LRP2, NR1H2, IFT172, UGDH, SLC26A1, OPN3, AGRN, TDRD5, SNAP23, LEF1, UBIAD1, MAP6D1, PTGER4, CHMP4B, PLEK, PSMB4, IL20RB, FXYD2, HSBP1, PTPRM, AURKA, FN3KRP, SERPINF1, EIF3K, SPAG6, DUSP22, MRPS10, SPATA9, SEMA3D, RAB5B, SYNJ2BP, GNPTAB, PDCD6, CORO2A, GAS2L3, OSCP1, GINS4, AP2A1, PSEN1, CTRC, DDX1, IFRD1, CHRNA10, HNRNPK, PXK, LARP6, SLC26A6, CDKN3, MAPK14, FCHO1
Column: pone.0200003.s006.txt--Unnamed_337

Genes (489): C1QBP, MYH1, NLE1, HMG20B, OR5J2, ADCY8, POT1, ACE2, BDKRB2, SMURF2, AXL, MIS18A, RHBDD3, DNMT3A, BRSK1, NSMCE2, DAG1, RNF103, ITSN1, TRIM9, CD36, NRP1, CHEK1, AKIP1, PIK3R1, MUC4, MAPDA, H3-4, PRMT8, SHH, DRD4, ANKRD2, CCL15, MSL2, GDE1, IMMP2L, TSC2, FGF7, OR51G1, GOLT1B, OCSTAMP, BST2, TSEN54, ALOX12, SOCS4, LIG4, CENPA, LACRT, PTH, TEX12, TBC1D20, FAS, SOX4, PLXNA1, EBI3, SLC16A13, GABRQ, FTCD, ERBB2, GRK1, RAF1, ITPR2, INSL6, TMPRSS15, ATP5F1E, NDNF, EMP2, ZFYVE16, LY75, NUP85, PACSIN2, ATP5PB, CX3CR1, CARMIL2, CUL7, VAV3, B9D2, GJA5, RBM22, SLC22A3, PRKCA, DNM3, SEMA4A, TSHB, SLC25A35, SPP1, MED17, ACE, ACADM, LDHA, SWAP70, FADS2, CPT1A, PDGFRA, MTX1, RUVBL2, IL18, FGF2, POMK, ROBO3, TIPIN, WNT5A, ZIC3, PAK2, TIPE3, DIO3, DPP4, GOLGA2, DOK4, ANKRD27, NDEL1, SART3, SERPINB10, CPN1, EIF2AK4, LGMN, NDUFV1, SPATA32, HNRNPAB, CSNK2B, PKN3, MSR1, UNC5D, CTNNB1, CALCR, TCEANC, GRIN1, TRIM65, DUSP16, THOC1, IL1RAP, IAH1, NPNT, SLITRK4, DAPK2, CHMP3, CASP9, PIM3, SQLE, TLR3, USP36, PLXNB2, OR1E1, DNMBP, SENP1, DPYSL2, SLC9A9, C4B, RABGAP1, KCNE1, HAP1, TRPM7, RAD51C, GNL3L, RND1, CDK5, SCARA3, DCUN1D1, NEUROD1, CATSPER3, AFP, ADSS2, C5AR2, SLC12A4, SFRP2, SLC5A1, TRIM54, VEGFC, ANK1, IL4, H2AB1, KCNK2, ZNF532, ANP32B, NEK1, PYGM, SCGB1A1, ITGB1, BTK, CSRP3, HPCA, MED12, SRC, PLPP3, HSP90AB1, SLC4A2, B4GALT2, SNRPB, MAEL, LIPA, GPR18, PAX6, MXRA8, GBA1, VASP, TNFRSF14, DGCR6, FBLN7, PI4KB, CYFIP1, ATAT1, PINK1, UTRN, IMMP1L, MAPK10, BMP10, SLC3A1, NPBWR1, DCUN1D2, GRB10, RPL24, DAZL, MRPL28, CLIC4, POLRMT, PSMA2, WFDC2, NINL, IL17F, TOMM7, DMTN, HKDC1, WNT4, AP3D1, CC2D2A, TNF, FLT1, BATF2, FBLL1, MSTN, IFT57, ENPEP, BCL2L1, DEFB130A, CNOT1, TXK, KLRK1, CDK1, SPAST, SNRPA1, OSCP1, GOLPH3, GART, ALDH7A1, GAB1, PRKCD, SMPD1, SLC34A3, DLC1, PACS1, GLMN, EID2, SFRP5, MAP2K3, SLC16A10, P2RY12, VANGL2, SERPINE2, ACACA, MCTS1, KIRREL2, SYK, UBE2N, JARID2, RPL15, RBP1, HPSE, RPL3, UCHL1, ZFYVE28, PBX3, NKX6-1, FURIN, OR5K1, HEXB, CALM3, RNF6, IL1B, SSH3, PSMA3, OLAH, ATG4D, NLRP2B, EIF2AK3, XBP1, LGALS9, PKNOX1, SLC17A6, CXCL13, FGF3, NCKAP1L, RSKR, CYB5R4, ATAD2, TCEA1, SEC61A1, PLD2, LAMA5, PSMD14, ACSS1, IL2, VPS25, RAI1, HTR2C, ESR1, SAE1, PCSK6, ANAPC2, NCAPD3, NEK7, ID1, SLC6A4, CYLD, F3, TRIL, POLR3K, STARD3NL, MAP2K7, TNKS, PDGFA, HNF4A, CDX2, CTSV, STRN3, IRF2, CSNK2A2, ERMN, EPN2, CSF1R, CDKN2AIP, NLRP10, TRAF2, PARK7, NOC2L, TAOK2, LAMTOR2, CACNA1A, MYF5, MTM1, PRKRIP1, HLA-DRA, HSP90AA1, GPSM2, CEP76, MUC16, NUP54, MX1, PARP16, AMBRA1, QTRT2, CRKL, CD9, LAG3, SPTLC2, PTPRZ1, PARD6A, LTV1, TOPBP1, CHRNB3, WHAMM, SCO1, PPP2R5A, POMT2, SLC9A6, ARPC2, F5, CDKN1C, ATP6V1H, WIPF3, AXIN2, ITGB3BP, RACK1, SLC22A5, CARD9, LRP6, CYP7A1, EBNA1BP2, FRS2, TBC1D14, CALM2, RAMP2, HEY2, SLC25A23, C5AR1, ABCG5, KCNK9, CDC23, MICAL1, EGFR, OR1D2, PLSCR1, TRIP4, FGFR2, TUBA3D, CEPT1, DRD2, SLC7A14, ITGA5, ELP3, PURB, DPM2, DSCAM, RAB8A, TNNC1, SLC36A2, NRAS, SIK1, AIF1, ANK2, SSTR5, BCL11A, LBX1, ACOT8, ATP2B4, JUNB, SERPINB12, POU3F4, RBSN, ST8SIA2, NODAL, KCNIP2, SQSTM1, PKD1L1, MACROH2A2, NISCH, COL28A1, TSPO, TNR, ERG, DNAJC19, HOXC10, SIRPG, EGLN1, CYBA, RND2, SH3BP1, TDRD12, FKBP1A, DCHS1, DNAJC3, PCDH12, KCNH1, CHCHD10, MCAM, DACT3, STAT6, NEFL, RNGTT, DCAF6, YEATS2, SMYD2, HLA-C, EHD1, ADCYAP1, SFRP1, PTPRM, ZNF664, OR52B4, GUCA1C, XK, ANAPC10, CALR, SPTLC3, CENPF, TNNI1, BSN, PAK3, CSPG5, FOXD4L5, STK4, ZNF770, ADRB1, ARID5B, CHMP4B, PRKD2, SIX3, MTMR3, MDFIC, IFT52, GPR75, NECTIN2, EXO5, ITGA2, CDY2B, ALG14, NR1I2, PSMF1, M6PR, ADORA1
Column: pone.0200003.s006.txt--Unnamed_338

Genes (480): ABCG8, PDLIM3, CDC14A, SERPINF1, UCN2, CXCL9, RNF187, CAMK1, ATOH1, DOCK3, AP2B1, HLA-DRA, AFG3L2, PCGF1, RAB30, ATF5, CD2AP, IQUB, ATN1, COPZ2, UBQLN2, MMP9, TLR6, MYO1D, MPZ, MRPS15, FXYD5, PPARD, BCKDHA, GRB2, OR2L13, PSMD4, RORC, RAB3C, NR4A2, OR51B4, KLRG1, NOTCH1, SCARF1, VPS4A, GLG1, DYNAP, ADGRG1, CHCHD7, LRRK2, LACRT, ARFGAP1, MBTPS2, ABCC9, ANKRD1, TBX18, SLC22A2, OPRL1, C5AR1, SOCS5, TPI1, SBK2, H4C13, STK11, ATP8A1, IDH3G, PDP2, IL4R, TUBB4A, SPINT1, UBE2G2, VPS16, HTR1D, PGAP2, EFNA3, GSK3A, KBTBD13, UQCRB, TSHR, SLN, CAMTA2, DRD1, SLC6A7, CLIC5, SMAD3, KLK8, CORO1A, ANXA1, FNIP1, RRAGC, ADRA2A, AURKC, MME, RANBP9, DEGS2, KCNJ9, PSMD2, CHID1, MIEF1, AGBL1, SPTBN1, RGS3, TRPV2, TSC1, NKX3-1, DHX58, HTATIP2, ATP6V1H, CCP110, F11R, SETD3, SRPX2, GPC5, IL1RN, SIPA1L3, STARD7, SLC1A6, LGI1, MED25, PDPK1, FAF1, RELA, FSCN1, OMG, MAP1LC3C, DMRT3, PKP2, RENBP, STRBP, CREM, RPS16, SEMA7A, ICOSLG, TPGS1, HSPG2, IGLL1, CCL2, PLPP1, YWHAG, PDE7B, LMOD1, MMS19, USP46, FASN, GPBAR1, CDK9, LAMC2, AR, MYOD1, VAMP2, CNOT1, AQP6, TRIM71, CRACR2B, CAV1, REG3G, H2BC12L, RARA, XRCC5, STAP1, TH, SLC25A36, MYO18A, KCNA1, ARHGAP12, ARL1, MED26, EDN3, BARHL1, LGSN, ASIC2, MTOR, CHRND, FTSJ1, TNPO3, DHRS3, CHFR, RPL15, GSTM2, DVL2, SNAPC5, ACOT7, CRISP3, LAT2, EML2, SEMA4D, SLC12A6, RAMP2, EIF2AK3, MINK1, ERBB3, KCNN3, COL18A1, NKX2-6, DHDDS, SMYD3, PFKFB3, H4C9, ITPR1, SLC17A5, TNFSF4, AP2A1, WAC, RXYLT1, RAB27B, LEF1, CHP2, SFPQ, AP4S1, IFT56, ACOD1, SLCO3A1, TMEM131L, CDH1, PRKAA1, ANKRD23, STC2, LCP2, SAMD8, SLC24A4, ATP6V0A4, STRIP2, CCL24, PCDHGA7, SLC7A9, AP2S1, HDAC9, OR1D4, LRP6, SYTL1, RASA1, GPR119, OR5H6, ETS1, TXN, NRTN, SRC, CAPZB, KLHL24, NFIX, PLAT, PLRG1, SHCBP1, RIPK2, FGFR2, CIC, PON1, ITGB3, PIK3R1, GRID2, RPS2, PPP1R3G, MED28, PHACTR4, TPSAB1, DYNLL2, NQO1, NUP155, TGFB2, LILRB1, CRIPTO, DDX3Y, RPS19, INSR, GPX1, XPO1, MRPL21, TBK1, EFEMP1, CLPP, TCP11, NUFIP1, PLG, BFAR, PARD6B, HMGB2, FUBP3, GPLD1, GSK3B, SUMO2, TCIM, LARP4B, SMURF1, NFASC, STAT2, CPEB3, ZNF304, APOC3, AP3S1, CACNA1A, PODXL, SYT9, MBP, DDX41, RAD51B, CEP70, CRH, PRG3, RRP1B, APBB2, FYN, IFT43, MEF2A, TMEM178A, CCR7, RPS7, MAPK8IP3, INPP1, ATG4B, PIGK, LHCGR, PKDCC, CAMKK1, TMEM100, LPCAT4, PCSK2, XDH, RBM11, ACTN2, CCIN, AVPR1A, ACER2, APP, HRG, CARD14, TPRA1, DDB1, MAPK1, IL6R, BMPR1B, SLC35B1, IDNK, CENPF, CUL4A, APC, FADD, PLP2, UBE2E3, PALM, NR2E1, RELB, RGN, TCAF1, PSEN1, ARSB, RUNX2, SERPINA4, NUAK1, SLC6A12, MEGF8, MAPKAPK2, SNAI1, TRIM32, SLC35A2, CCL16, BPTF, EMD, NR2F2, KIFC2, BBC3, MAD2L2, XCL1, MMP1, TMEM38B, PTPRO, CNGA2, RAB26, PSRC1, NSUN5, OR2Z1, SMPD1, MRI1, RPS27A, NOS2, CNTN4, SERPINB1, NLRC5, GJA5, AHR, MAPDA, TRIM67, KPNA6, FBXW4, TSPO, MAGEE1, ELMOD1, POLR3H, DTNBP1, STX16, OR51V1, WDR36, PACRG, COX7A2, KIF26B, AARS1, POLR1E, CAMK2D, ADM, MAP2K7, HEY2, CRTAM, ERH, RACGAP1, TWF1, UBC, SERPINB10, NMU, SARM1, ABHD2, AGBL5, TMEM70, KAT2B, RYR3, KIT, CASP10, HHIPL2, XRCC2, SPTBN5, TDRD9, TLE5, PSMA5, INCENP, RAB21, TRAF2, CDK5RAP2, MDM2, CHI3L1, DUSP16, RBM4, BBS2, CSTL1, PSMD7, P2RX7, LAX1, ABCD4, TGFB1, TNFRSF13B, NTF4, RAPGEF2, AGAP9, PTN, WIPF3, SFRP1, NAB2, ATP13A4, NKX2-3, SYNCRIP, SOX9, SPRED2, PLB1, GRIN1, RAC1, TMEM64, MACROH2A1, CALM1, MAP1LC3B, CRYGD, PROC, MSTN, GGNBP2, ICAM5, HAND1, OPRD1, NRAS, KIDINS220, PRKCD, KCNK12, ST6GALNAC6, FGF6, PLK1, HTR3A, GAB1, KCNB1, MFF, PML, ADRA2B, RANGAP1, OR1B1, SLC25A10, CDC20, F5, RACK1, LCK, FBXL7, PTGER3
Column: pone.0200003.s006.txt--Unnamed_339

Genes (479): MTRR, LRRTM1, KLF6, STIL, PDE4A, COX7B2, BDNF, NOX4, HMGCS2, P2RX7, SYMPK, MRPL52, CCR10, CD84, OR10H5, CRLF3, ADRB2, PCK1, ITGA3, TAOK3, CEP250, ATP6V1G1, HELT, MECP2, WFDC12, HLA-DQB2, VKORC1, MED27, OR4D1, CD4, SEMA5B, FEZ1, RLIM, TRPV4, PCID2, APEX2, DPP4, RAB3GAP1, KCND2, NDUFB9, TRAF6, PRKAR1A, NLRP7, IRS2, ACP3, SBDS, EIF2AK2, SLC25A15, ATP1B1, SART1, SPTBN1, VPS41, CAMK1, PPARG, CYP2C8, TSPAN6, RAG1, CLDN14, DDX17, SLC12A3, FBN2, BEST1, CCK, TRIM16, NECTIN1, RRN3, SLC15A5, GFOD2, RPS9, SOCS6, CHRND, OCRL, GSK3B, RASGRP4, PIDD1, IFNK, PRKCA, ACSL5, ACAT1, CD14, GNRH1, PSIP1, BFAR, PPP3CB, ALOX15, CD38, PKD2, PNP, PVALB, BTRC, MEFV, RAB5B, SEMG2, UGT3A2, HOXB9, FOXE3, HOXD13, KCNJ2, SCG2, RABIF, TMED2, CCND3, MISP, HLA-DQA2, ASL, TTLL11, HRK, STX1A, RBL2, RRP12, SNX6, RPL3L, BAX, EYS, PDGFRA, SLC22A4, BMP4, ADIPOQ, CREB1, EIF1B, SOCS3, HOOK2, IL17REL, PLCG2, ARTN, TMUB1, HAMP, POFUT2, P2RX6, KLF11, OR5D18, ABL2, HS6ST2, RAB13, RPP40, ACTG2, CALM2, OR5M9, RETREG3, NR1H3, HUWE1, CIMAP3, STAT5B, MRPL27, MAPT, NUDT7, TAL1, TNFSF14, CUX1, ADRA2B, NMD3, CSDC2, IL13RA2, PAX6, HSPA1A, YY2, GATA3, ITPKA, REEP2, MOCS3, PTCH1, SUFU, PEAK1, TMEM259, SRSF7, GC, IL6ST, ALDH1B1, CCL3L1, CDCA8, PTPN5, LRRK2, ZNF737, BLOC1S4, SPINK13, LHX2, RSPH1, MYL12A, PDLIM5, MTRFR, IRF2, COMMD6, PDS5A, TAS2R30, OPA1, CLPP, NEK6, CLEC4E, OR4C45, PEMT, IL2, ABL1, DENND1A, CYBB, DCN, ATG4D, APP, ATXN3, HAX1, CHPF, GRIK3, TAF9B, MAPK7, CWH43, ELL3, DHCR24, KCNK13, ZMIZ1, SLC4A4, KIF23, TNFRSF10A, CALM1, RTN4RL1, DMBT1, PIKFYVE, IRF3, LRSAM1, CMA1, PSME2, KLK8, GSX2, CLEC3B, RYR1, PTPN12, NEUROD1, ZNF335, SFRP2, PAK3, NAIP, FASLG, BAK1, ZBED3, SPAG9, IMPG2, MLXIPL, SPRY2, WDR82, KLRC4-KLRK1, BCL2L1, IL6, YWHAB, TLR9, RAB17, COX4I2, RNF122, MYO6, IL1B, AMOT, ATP5IF1, NFE2, BIN3, TRIB3, RACGAP1, DIRAS3, SNPH, IGBP1, RPA2, PYDC1, MAML1, ESS2, NUP98, RBBP8NL, CEP57, GCNT2, FZD3, MDM2, GCGR, CD27, MYLK3, KPNA6, OR6C75, CACUL1, CLU, C8B, GTF2I, GLB1, IPO5, SERPING1, MAPK13, NKX2-1, FAS, DRAXIN, ZNF385A, ATP2B1, ZCCHC17, RGCC, DYNC1H1, NEXN, MARF1, HERPUD2, TNR, LYST, EPHA1, ADSS1, CDC7, GH1, SLC30A8, TRIL, PID1, CYBA, FBXO7, ARHGAP35, GABRG3, PXDNL, OBSL1, CA3, RAB5A, WASF2, EYA1, CNNM4, H1-4, MMD, EXOSC4, TIMP4, GREM1, ASGR2, BCL6, RORA, SCN1A, UQCC3, TPCN2, AURKA, JAML, AXL, AP2B1, NUAK2, SMYD1, AK2, UCK1, RAB11B, MTMR2, GRIA1, AQP1, PTH1R, LCT, SDC4, BCAR3, KLHL40, PSTPIP1, CDKN2A, ARHGAP5, GDF6, ASAP3, TFR2, EPHA3, IRF5, RSPO3, ST3GAL4, SPP2, CNGB1, NKX3-1, PSMC4, KNL1, PARP10, SULF2, NF1, EPHB1, MAP2K7, KMO, SEC62, PARP11, DAPK3, AP5Z1, SLC30A5, PML, RAP1GAP, NCOA3, NME7, C5, HDAC10, SACK1G, MEGF8, NEFH, FNTA, IGF1R, RAPGEF2, RPL32, ZNF280D, ARHGAP24, APOA1, OR14C36, GRHL2, OVOL1, CLN8, PTGS2, PSMB3, PIN1, MAP3K6, A4GNT, NPY2R, NOX1, DNAAF6, CSF1, HOXC13, FGFR3, KCNK4, HMGB1, PSMA2, DNAAF11, BBS1, DROSHA, TGFB2, RPL27A, SLC26A9, WNT1, LGR5, SLC3A1, GPD1L, KIF20A, UHRF2, SHH, FOSL1, GRIK2, PRKCD, ABCC5, PFN1, CLIC3, TMEM165, PRKACB, FA2H, IRF6, FOXS1, SLC12A7, DGKA, TLN1, TAB1, PDS5B, SDC1, SLC67A1, HSPD1, LFNG, ATP2A1, ATP5MGL, P2RX1, ZP4, FCN1, POLG, PITPNA, ADAT2, GFI1B, ENPP6, NOD2, SLC7A11, DPEP1, NFKBIA, DRD3, ORMDL1, CD33, B9D1, LAMB1, HECTD1, FERRY3, ARPC5, PUDP, CLPX, AMIGO3, SVIP, OR10A6, TACR2, PFN4, PTN, NR4A3, PLSCR4, NDEL1, VASN, RAF1, POM121C, EIF2B4, ARRB2, ENPP1, SFPQ, OR8D1, DEDD, KDM5B, RAD21L1, EIF4EBP1, SDC2, ARHGAP44, HTR3A
Column: pone.0200003.s006.txt--Unnamed_340

Paper: PMC6049916 (part 88 of 145)
